Gene lists read by software from the paper's tables and supplementary files (Rummagene). Names were converted to human gene symbols, whatever the organism studied; row order is not kept.

Genes (11): ARID2, ATM, CDH1, CDKN2A, FLT4, KRAS, NF1, PDGFRA, RNF43, TP53, TSC1
Column: or-42-02-0549.nxml--SNV_Indel
Caption: tissues, a total of 19 SNVs/Indels and 20 CNVs were identified as a reference (**Table III**)  Mutations of tumor tissue from ten biliary tract cancer patientsCDK12ERBB2CCNE1CDKN2AFGFR2MSH6FGFR3VEGFAMYCERBB3MRE11AMTORSTK11SPENNOTCH1GNA11

Genes (16): CCNE1, CDK12, CDKN2A, ERBB2, ERBB3, FGFR2, FGFR3, GNA11, MRE11, MSH6, MTOR, MYC, NOTCH1, SPEN, STK11, VEGFA
Column: or-42-02-0549.nxml--Unnamed_4

Paper: PMC6610033
